Paper: PMC4946416
Source: Rummagene, which extracts columns of genes from supplementary tables. Genes are given as human symbols even where the study used another organism, and not in the table's order.

Column: tr-32-177.nxml--Target
Caption: Therapeutics targeting the Warburg effect in cancersGLUT1HKPKM2LDHAG6PDMCT1PDK1PKB
Genes (5): SLC2A1, G6PD, PKM, PDK1, LDHA
